Paper: PMC4017363
Gene lists read by software from the paper's tables and supplementary files (Rummagene). Names were converted to human gene symbols, whatever the organism studied; row order is not kept.

Column: supp_jit826_jit826supp.docx-0-Unnamed_0
Caption: Supplementary Data
Genes (10): IL13, IFNA1, IL4, IL10, IL1B, IL5, IL6, TNF, CCL5, IL9

Column: supp_jit826_jit826supp.docx-1-Unnamed_0
Caption: Supplementary Data
Genes (9): IL4, IL13, IL10, IL5, CCL5, IL9, IL1B, TNF, IL6
